Paper: PMC3990440
Source: Rummagene, which extracts columns of genes from supplementary tables. Genes are given as human symbols even where the study used another organism, and not in the table's order.

Column: nihms560003.nxml--Odorant_receptor_name
Caption: We identified agonists for seven odorant receptors that segregate between intact and disrupted forms (**Table 1**)  Seven segregating pseudogenes with agonists. The frequency of the disrupted allele in the 1000 Genomes Project22 is listed. In cases where the variant allele alters a highly-conserved domain in the protein, the conserved amino acid that varies is underscoredOR2B11OR4E2OR8K3OR10A6OR2C1OR4Q3OR10G7
Genes (7): OR2C1, OR8K3, OR2B11, OR4Q3, OR10G7, OR4E2, OR10A6
